Paper: PMC11905070 (part 2 of 3)
Gene lists read by software from the paper's tables and supplementary files (Rummagene). Names were converted to human gene symbols, whatever the organism studied; row order is not kept.

Column: ADVS-12-2415717-s005.xlsx-fib_DEG_d6-Unnamed_0
Genes (2360): A1BG, AAK1, AAMDC, AARS1, ABCA1, ABCC9, ABCD3, ABHD14A, ABHD14B, ABHD15, ABHD4, ABHD8, ABI3BP, ABLIM3, ABR, ACAP1, ACAP3, ACAT2, ACBD3, ACBD4, ACKR4, ACOT13, ACOX1, ACP5, ACSL1, ACTL10, ACTMAP, ACTR8, ADAM17, ADAM33, ADAMTS1, ADAMTS12, ADAMTS5, ADAMTSL1, ADCK2, ADCY9, ADGRD1, ADM, ADM2, ADNP2, ADSS1, AFAP1L1, AFDN, AFF4, AFTPH, AGAP3, AGBL5, AGO3, AGO4, AGTPBP1, AHCTF1, AHCYL1, AHNAK2, AIFM2, AJUBA, AKAP1, AKAP10, AKAP11, AKAP17A, AKNA, AKR1B1, AKT3, AKTIP, ALCAM, ALDH18A1, ALDH1L2, ALDH2, ALDH6A1, ALKBH5, ALKBH7, ALMS1, AMDHD2, AMFR, ANGPT1, ANGPTL4, ANKHD1, ANKIB1, ANKRD17, ANKRD27, ANKRD29, ANKRD35, ANKS3, ANKZF1, ANO10, ANTXR1, ANXA1, ANXA2, AP1AR, AP3D1, AP3S2, AP5B1, AP5Z1, APBA3, APCDD1, APCDD1L, APOC1, APOD, APOE, APOL2, APOL6, APPL2, ARAP1, ARCN1, ARF4, ARFGAP1, ARFGAP3, ARFGEF1, ARFGEF2, ARFIP2, ARG2, ARHGAP18, ARHGAP26, ARHGAP32, ARHGAP35, ARHGAP5, ARHGEF10, ARHGEF19, ARHGEF2, ARHGEF28, ARID2, ARIH1, ARK2N, ARL1, ARL10, ARL4C, ARL5B, ARL6IP5, ARL8B, ARMCX1, ARMCX2, ARNT, ASAP3, ASB1, ASB7, ASCC2, ASPHD1, ASPSCR1, ASXL2, ATAD3A, ATF2, ATF4, ATF5, ATF6, ATG101, ATG13, ATG4B, ATG9A, ATL2, ATL3, ATM, ATOH8, ATOSB, ATP10D, ATP11A, ATP11B, ATP13A1, ATP6V0A2, ATP6V0B, ATP6V1A, ATP8B2, ATP9A, ATXN2L, AVL9, AXIN2, B2M, B3GNT9, B4GALT7, BAG6, BAP1, BAZ1B, BAZ2A, BBOF1, BCAT1, BCKDHA, BCL2, BCL2L11, BCL2L13, BCL3, BCL6, BCR, BET1, BET1L, BEX1, BEX2, BEX3, BICD2, BICRAL, BIN1, BIRC3, BLTP1, BLTP3B, BLZF1, BMPER, BMS1, BNIP1, BOD1, BOK, BORCS6, BPNT2, BRAP, BRD4, BRF1, BRF2, BROX, BRPF1, BRPF3, BRWD1, BSDC1, BTG2, BTN3A1, BTRC, C10orf88, C11orf24, C12orf75, C16orf86, C19orf33, C19orf81, C1R, C1S, C1orf174, C1orf54, C2, C2CD5, C2orf68, C2orf69, C2orf81, C3orf18, C5AR1, C5AR2, C5orf22, C6orf62, C8orf82, C8orf88, C9orf72, CABLES1, CACNB3, CAD, CADPS2, CALD1, CALHM2, CALM2, CALM3, CALU, CAMTA2, CAND1, CANX, CAP2, CAPN7, CARHSP1, CARS1, CASK, CASTOR1, CAV1, CBFA2T2, CBLB, CBX4, CBX7, CC2D1A, CC2D1B, CCDC117, CCDC149, CCDC186, CCDC69, CCDC8, CCDC9, CCL2, CCL20, CCN4, CCN5, CCNB1, CCND1, CCNI, CCNO, CCNT1, CCPG1, CCSAP, CCSER2, CD163L1, CD24, CD248, CD302, CD55, CD59, CD7, CD81, CD83, CD99, CDA, CDC37L1, CDC42BPA, CDH11, CDH2, CDK16, CDK2AP2, CDK5RAP2, CDKAL1, CDKN1B, CDKN2C, CDKN3, CDR2, CDR2L, CDYL, CEBPG, CELF1, CEMIP, CENPB, CENPE, CENPL, CENPQ, CENPW, CEP104, CEP120, CEP170B, CEP250, CEP350, CEP43, CEP44, CEP95, CERCAM, CERS6, CERT1, CES1, CFD, CFH, CGREF1, CHAC1, CHCHD4, CHD4, CHFR, CHI3L2, CHKA, CHLSN, CHMP2B, CHN1, CHPF, CHPF2, CHRNE, CHUK, CIB1, CIB2, CIC, CIMAP1B, CIRBP, CIT, CIZ1, CKB, CLASP1, CLASP2, CLCC1, CLCF1, CLCN6, CLCN7, CLDN11, CLDN12, CLDN4, CLDN7, CLDND2, CLEC2B, CLGN, CLIC3, CLINT1, CLIP1, CLIP2, CLIP4, CLN8, CLOCK, CLPB, CLTC, CLU, CLUH, CMIP, CMKLR2, CMPK1, CMTR2, CNDP2, CNNM2, CNNM3, CNOT1, CNOT10, CNOT6L, CNOT9, CNPY4, CNST, COG1, COG2, COG3, COG5, COG6, COG8, COL10A1, COL1A1, COL1A2, COL3A1, COL5A1, COL6A1, COL6A2, COL8A1, COLEC12, COMTD1, COP1, COPA, COPB1, COPB2, COPG1, COX18, COXFA4L2, COXFA4L3, CPAP, CPD, CPE, CPEB2, CPPED1, CPSF1, CPSF2, CPT2, CRABP2, CREB3, CREBBP, CREBRF, CRELD1, CRIM1, CRTC2, CSDE1, CSNK2A1, CST3, CSTA, CTDP1, CTH, CTHRC1, CTIF, CTNS, CTSB, CTSC, CTSD, CTSK, CTSL, CTU1, CUL4A, CUL7, CUX1, CXCL12, CXCL2, CXorf38, CYB561, CYB561D2, CYBA, CYFIP2, CYLD, CYP39A1, CYP4V2, CYP7B1, D2HGDH, DAAM1, DAAM2, DAP, DAPK3, DBI, DBT, DCAF1, DCAF10, DCAF13, DCAF16, DCAF17, DCAF5, DCAF7, DCN, DCP1A, DCTN4, DDB1, DDHD1, DDI2, DDIT3, DDR2, DDX10, DDX18, DDX31, DDX42, DDX50, DDX51, DDX60, DEDD2, DENND11, DENND1A, DENND2A, DENND3, DENND4A, DENND4C, DENND5B, DENND6A, DEPP1, DERL1, DERL3, DESI1, DGCR8, DGKH, DGKI, DHDDS, DHRS12, DHRS3, DHTKD1, DHX32, DIAPH1, DICER1, DIP2C, DIRAS1, DIS3, DLAT, DLG5, DLGAP4, DMKN, DMXL1, DMXL2, DNAH14, DNAJA3, DNAJB2, DNAJB9, DNAJC1, DNAJC10, DNAJC25, DNAJC4, DNAJC5, DNM1, DOCK11, DOK4, DORIP1, DPAGT1, DPH2, DPT, DPY19L3, DRC9, DRG1, DSN1, DSP, DUSP14, DUSP16, DUSP3, DUSP8, DVL1, DXO, DYM, DYNC1H1, DYNC1LI2, DYNLL2, DYRK1A, DYRK4, E2F5, E4F1, EAF2, EBPL, ECI1, ECM1, ECPAS, EDC3, EDC4, EDEM1, EDEM3, EEF1AKMT4, EEF2, EEFSEC, EEIG1, EFEMP1, EFL1, EFS, EGFR, EGR3, EIF1, EIF1AD, EIF1B, EIF2AK1, EIF2AK3, EIF2S3, EIF3A, EIF3B, EIF4B, EIF4EBP1, EIF4G1, ELF3, ELL2, ELOVL5, ELP1, ELP2, EMP1, EMP2, ENKD1, ENO2, ENPP2, ENTPD4, ENTPD7, EP300, EP400, EPAS1, EPB41, EPHX2, EPOR, EPRS1, EPS8, EPS8L2, ERAP1, ERBIN, ERCC5, ERLEC1, ERN1, ERO1B, ESYT2, EVI5, EXD2, EXD3, EXOC2, EXOC3, EXOC4, EXOC5, EXOC6B, EXOSC6, EZR, F10, F2R, FAAP100, FABP3, FADS1, FAF1, FAM114A1, FAM120A, FAM120C, FAM149B1, FAM168A, FAM168B, FAM171A1, FAM174C, FAM199X, FAM20A, FAM20B, FAM222B, FAM229B, FAM50A, FAM8A1, FAM91A1, FAN1, FANCE, FAP, FAR1, FARSA, FAS, FBLN1, FBLN5, FBXL15, FBXL17, FBXL4, FBXL5, FBXL8, FBXO2, FBXO25, FBXO27, FBXO31, FBXO32, FBXO34, FBXO4, FBXO42, FBXO6, FBXW4, FBXW5, FBXW8, FCGRT, FEM1A, FEM1B, FEM1C, FGF2, FGF5, FGF7, FHIP1B, FHIP2A, FHIP2B, FICD, FIG4, FIZ1, FKBP10, FKBP15, FKBP3, FKBPL, FLII, FLNA, FLNC, FLRT2, FLYWCH1, FMN2, FNDC3B, FNIP1, FNIP2, FOCAD, FOS, FOSB, FOXC1, FOXJ2, FOXK2, FOXL2, FOXN3, FOXO1, FOXO3, FOXP1, FOXP4, FOXQ1, FOXRED1, FSIP1, FST, FUBP3, FXR2, FXYD3, FYCO1, FZR1, G0S2, G3BP2, GAA, GAB2, GADD45A, GADD45B, GAK, GALNT15, GALNT5, GANAB, GAPDH, GAPVD1, GAREM1, GAS1, GAS6, GASK1B, GATAD1, GATAD2A, GATAD2B, GBE1, GBF1, GCC1, GCLC, GCN1, GDAP2, GDF11, GDF15, GDI1, GDI2, GDNF, GFPT1, GGA2, GGT5, GID4, GIGYF1, GIT1, GK5, GKAP1, GLG1, GLIPR1, GLT8D2, GMPPA, GMPPB, GNA11, GNA13, GNAQ, GNE, GNG11, GNG2, GNL3, GOLGA1, GOLGA2, GOLGA3, GOLGA4, GOLGA5, GOLGB1, GOLM2, GOLPH3, GOLPH3L, GOLT1B, GORASP2, GOSR1, GOSR2, GOT1, GPAM, GPAT4, GPC3, GPHN, GPM6B, GPR107, GPR155, GPR173, GPR180, GPRC5A, GPT2, GRB10, GREB1L, GRK2, GRK6, GRPEL2, GSAP, GSDME, GSK3B, GSN, GSR, GSTK1, GSTM2, GTF2A1, GTF2F1, GTF2IRD1, GTF3C2, GTF3C4, GTF3C6, GTPBP1, GTPBP2, GUCY1A2, GXYLT2, GZF1, H1-0, H1-2, H1-3, H2AC25, H2AX, H2BC21, HACD4, HACL2, HAGH, HAS2, HAX1, HCFC1, HDAC6, HDAC9, HDDC3, HDLBP, HEATR5A, HECA, HECTD1, HECTD3, HELLS, HELZ, HEMK1, HERC1, HERPUD1, HES1, HES4, HGF, HGS, HIC1, HIGD1A, HILPDA, HINT2, HINT3, HIPK1, HIPK2, HIVEP2, HIVEP3, HK2, HLA-DPB1, HLCS, HLX, HM13, HMBOX1, HMGCS1, HMGN3, HMOX1, HNRNPA2B1, HNRNPM, HNRNPUL2, HOOK3, HOXC8, HOXC9, HOXD8, HPS3, HPS4, HS1BP3, HSD17B14, HSD17B8, HSDL1, HSPA13, HSPA1A, HSPA2, HSPA5, HSPA9, HSPB3, HSPB6, HSPB7, HTRA1, HUWE1, HYAL3, HYCC2, HYKK, HYOU1, IARS1, IBTK, ICAM3, IDS, IER2, IER3, IER3IP1, IER5L, IFFO1, IFI44L, IFI6, IFITM1, IFITM2, IFITM3, IFRD1, IFT20, IFT27, IGF2R, IGFBP3, IGFBP6, IGFBP7, IGIP, IKZF5, IL11RA, IL13RA2, IL17RC, IL18, IL1B, IL1R1, IL20RB, IL33R, IL7, IMP4, INF2, INHBA, INHBB, INO80B, INPP5K, INPPL1, INSIG2, INSR, INTS1, INTS15, INTS3, IP6K1, IPO11, IPO13, IPO5, IPO7, IQGAP1, IQSEC1, IRAK1, IRF2BP1, IRF2BP2, IRF7, IRGQ, IRS2, ISG20, ISLR, ISOC2, ISYNA1, ITCH, ITGA3, ITGA4, ITGB4, ITGB8, ITGBL1, ITM2B, ITPR1, ITPR2, JADE1, JARID2, JMJD4, JMY, JOSD1, JPT1, JTB, JUN, JUNB, KANSL3, KARS1, KAT14, KAT6A, KAT8, KAZALD1, KBTBD11, KBTBD6, KBTBD7, KCMF1, KCNG1, KCNIP3, KCNK1, KCNK2, KCNK6, KCTD11, KCTD18, KDELR2, KDELR3, KDM2A, KDM3A, KDM4C, KDM5A, KDM5C, KDM6A, KDM7A, KHDC4, KHSRP, KIAA0319L, KIAA1614, KIF16B, KIF1B, KIF20B, KIZ, KLC2, KLC4, KLF10, KLF11, KLF16, KLF5, KLF7, KLHDC10, KLHDC2, KLHL12, KLHL15, KLHL2, KLHL21, KLHL22, KLHL24, KLHL28, KLHL35, KLHL8, KMT2A, KMT2C, KMT2D, KMT5C, KPNA6, KPNB1, KRT13, KRT15, KRT17, KRT18, KRT19, KRT6A, KRT7, KRT8, KRT81, L3MBTL2, LACTB, LAMA4, LAMB2, LAP3, LARP1, LARP1B, LARP4B, LARP6, LATS1, LBH, LBX2, LCA5L, LCMT1, LCN2, LCOR, LDHA, LDHD, LDLRAP1, LEMD2, LENG8, LENG9, LEPR, LEPROT, LGALS1, LGALS8, LGR4, LHFPL2, LHFPL6, LIG3, LIMA1, LIMD2, LIN37, LIN52, LIN54, LIN7B, LITAF, LMBRD2, LMCD1, LMF2, LMNA, LMO7, LMTK1, LNX1, LONP1, LONP2, LONRF1, LOXL1, LPCAT1, LPCAT3, LPP, LRBA, LRIG2, LRP12, LRPPRC, LRRC14, LRRC47, LRRC49, LRRC58, LRRC59, LRRC73, LRRK2, LRRN4CL, LSM14B, LTB4R, LTBP2, LTN1, LUM, LURAP1L, LXN, LYSMD3, MACO1, MAF, MAFB, MAFF, MAFG, MAFK, MAGEF1, MAGEH1, MAMSTR, MAN1B1, MANBA, MANF, MAOA, MAP1B, MAP2, MAP2K5, MAP2K7, MAP3K2, MAP3K3, MAP3K5, MAP3K7, MAP3K7CL, MAPDA, MAPK6, MAPK7, MAPKAPK2, MAPRE3, MARF1, MARK4, MASP1, MAST2, MAST3, MAST4, MAU2, MAVS, MAX, MAZ, MBD1, MCEE, MCRIP2, MDC1, MED1, MED13, MED14, MED22, MED8, MEF2A, MEF2D, MEGF9, MEI1, MEPCE, MESP1, MET, METRN, METTL25B, METTL26, MEX3C, MFAP2, MFF, MFHAS1, MFN2, MFSD2A, MFSD6, MGA, MIA2, MIA3, MIB1, MIB2, MICAL1, MICALL1, MIEF1, MIER2, MIER3, MIF4GD, MIGA1, MINDY2, MKLN1, MKNK2, MKRN1, MLH1, MLXIP, MMP14, MMP17, MMP19, MMP23B, MMS19, MMUT, MNT, MOCOS, MOGS, MON1B, MON2, MORC2, MORC4, MORN4, MOXD1, MPC1, MPST, MRGPRF, MROH1, MROH6, MRPL49, MRPL55, MSANTD4, MSL2, MSTO1, MT-ATP6, MT-CO1, MT-CO2, MT-CO3, MT-CYB, MT-ND1, MT-ND3, MT-ND4, MT-ND6, MT1A, MT1F, MT1M, MTCL2, MTERF2, MTF1, MTFP1, MTFR1, MTHFD1L, MTHFD2, MTMR3, MTMR4, MTMR6, MTOR, MTPAP, MTR, MTSS1, MTX3, MXD1, MXRA5, MXRA8, MYBBP1A, MYCBP, MYO10, MYO19, MYO1C, MYO9A, MZF1, N4BP2, N4BP2L1, NAA30, NAA50, NABP2, NACC2, NADK2, NAMPT, NANS, NARS1, NAT9, NAV2, NBAS, NCALD, NCAPH2, NCDN, NCKAP1, NCKIPSD, NCOA6, NDC1, NDEL1, NDN, NDUFS1, NDUFV3, NECAB3, NEDD4, NEK11, NELFE, NEXN, NFATC3, NFE2L1, NFKBIA, NFKBIL1, NFX1, NGLY1, NHLRC2, NHLRC3, NIBAN1, NID2, NIPBL, NISCH, NKIRAS2, NLN, NLRP1, NMD3, NNMT, NOC4L, NOL6, NOLC1, NPC1, NPEPPS, NPLOC4, NPRL2, NR1D1, NR1D2, NR2C2, NR2F1, NR4A1, NR4A3, NRCAM, NREP, NRG1, NSD2, NSMAF, NSUN5, NT5E, NTN4, NUB1, NUBP2, NUCB2, NUDCD3, NUDT18, NUDT21, NUDT8, NUP133, NUP155, NUP43, NUP58, NUP88, NUPR1, NUS1, NXT1, OCRL, ODAD3, ODF2, OGA, OGFOD1, OGFRL1, OGT, OLAH, OLFML2B, OLFML3, OPA1, OPN3, ORMDL3, OSBP, OSBPL2, OSBPL8, OSER1, OSGIN2, OSR1, OSR2, OTUD4, OTUD5, OTUD7B, OXNAD1, OXT, P2RX4, P2RX7, P3H1, P3H3, P3H4, P4HA2, P4HB, PACC1, PACS1, PAFAH1B3, PAG1, PAM16, PAMR1, PANK3, PAOX, PAPPA, PAPSS2, PAQR3, PARD3, PARD3B, PARN, PARP12, PARP6, PATJ, PATL1, PAWR, PBRM1, PBX2, PCBD2, PCK2, PCNT, PCNX1, PCNX3, PCOLCE, PCYT1A, PDE4A, PDE4DIP, PDE8A, PDGFC, PDGFRA, PDGFRL, PDK4, PDLIM5, PDP2, PDPR, PDS5A, PDSS2, PDXDC1, PDXK, PECR, PELI2, PELI3, PELO, PELP1, PES1, PEX6, PGAM5, PGGHG, PGM1, PGM3, PGPEP1, PGRMC1, PGRMC2, PHC3, PHETA2, PHF1, PHF10, PHF2, PHGDH, PHLDB2, PHOSPHO2, PHRF1, PHTF2, PI4K2A, PI4K2B, PI4KA, PICALM, PID1, PIERCE2, PIGH, PIGL, PIGQ, PIGX, PIK3C2A, PIK3CA, PIK3CB, PIKFYVE, PILRA, PIP4K2A, PIR, PITPNM1, PJA2, PKD1, PKM, PKN1, PKP4, PLA2R1, PLAA, PLAAT3, PLAAT4, PLAT, PLAU, PLAUR, PLCD1, PLD1, PLEKHA3, PLEKHA8, PLEKHB2, PLEKHF1, PLEKHM1, PLEKHM2, PLEKHM3, PLIN2, PLPBP, PLPP3, PLPP5, PLTP, PLXNA3, PLXNB2, PLXNC1, PMAIP1, PMP22, PMS2, PODNL1, POFUT1, POFUT2, POLE3, POLG, POLR1B, POLR2L, POLR3D, POLR3E, POLRMT, POM121, POMT2, PON2, POT1, POU2F1, PPARA, PPDPF, PPFIA1, PPFIBP2, PPIA, PPIL6, PPM1A, PPM1F, PPM1K, PPM1N, PPP1CB, PPP1R11, PPP1R13L, PPP1R21, PPP1R26, PPP1R37, PPP1R3E, PPP1R9B, PPP2R3B, PPP2R5B, PPP3CC, PPP3R1, PPP4R2, PPP6R3, PPRC1, PPTC7, PRDM1, PRDM4, PRELID3B, PRELP, PRICKLE1, PRKAB1, PRKAB2, PRKAR2A, PRKD2, PRMT2IP, PROCR, PRPF40B, PRR16, PRRC1, PRSS12, PRUNE2, PSAT1, PSCA, PSD3, PSEN1, PSMC4, PSME4, PTAR1, PTBP3, PTER, PTGIR, PTGIS, PTGR2, PTGS1, PTK2, PTPDC1, PTPN14, PTPN18, PTPN21, PTPN23, PTPN4, PTPRE, PTPRF, PTPRK, PTTG1, PUM2, PURB, PUS1, PVR, PWWP2B, PXDN, PXMP2, PYCARD, PYCR1, PYGB, PYGO1, QRICH1, QTMAN, RAB11FIP1, RAB11FIP5, RAB23, RAB27A, RAB33A, RAB33B, RAB3D, RAB3GAP2, RAB43, RAB6A, RALA, RALGAPA1, RALGAPB, RANBP2, RANBP9, RANGAP1, RAP2A, RAPGEF1, RAPGEF2, RAPH1, RARRES2, RASA1, RASL11A, RASSF1, RAVER1, RB1CC1, RBAK, RBBP5, RBCK1, RBKS, RBL2, RBM10, RBM12, RBM15, RBSN, RC3H2, RCAN1, RDH5, RECK, RELA, REPS1, RETREG1, RETREG2, RETREG3, RETSAT, RFFL, RFLNA, RFNG, RFTN1, RGN, RGP1, RGS14, RGS3, RHBDD1, RHBDL1, RHCE, RHOF, RICTOR, RIF1, RING1, RINT1, RIOK3, RIOX2, RIPK2, RIPOR1, RLIM, RMDN2, RMND5A, RMND5B, RNF103, RNF113A, RNF135, RNF144B, RNF145, RNF166, RNF185, RNF187, RNF19B, RNF31, RNF41, RNMT, ROBO1, ROGDI, RORA, RPGRIP1L, RPL22L1, RPN1, RPP14, RPP25, RPRD1A, RPS4Y1, RPS6KC1, RRAD, RRAGC, RRAGD, RREB1, RRN3, RRP12, RSAD1, RSPH3, RSPO3, RTCB, RTL10, RTL6, RTTN, RUBCN, RUNDC1, RUNX3, RUSF1, RWDD2A, RXRB, S100A10, S100A14, S100A3, S100A4, S100A9, S100P, SAA1, SAA2, SACS, SAFB2, SAMD8, SAMHD1, SAP130, SAR1B, SART1, SART3, SASH1, SAT2, SBF1, SBNO1, SCAF1, SCAF8, SCAI, SCAPER, SCARF2, SCD, SCFD2, SCG5, SCMH1, SCPEP1, SCRN1, SCYL1, SCYL2, SDCBP2, SDE2, SDF2L1, SDHAF1, SDSL, SEC11C, SEC13, SEC16A, SEC22B, SEC23A, SEC23B, SEC23IP, SEC24A, SEC24B, SEC24C, SEC24D, SEC31A, SEC61A1, SEC63, SECTM1, SEL1L, SELENBP1, SELENOP, SEMA3B, SEMA4A, SEMA5A, SENP1, SENP5, SEPTIN7, SERP1, SERPINA3, SERPINE1, SERPINE2, SERPINF1, SERPING1, SERTAD1, SERTAD2, SESN2, SETD1A, SETD1B, SETD3, SETD7, SETDB2, SETX, SEZ6L2, SF3A1, SFRP1, SFRP2, SFXN4, SGCB, SGCG, SGF29, SGIP1, SGO2, SGPP1, SGSH, SGSM3, SGTA, SGTB, SH3BGR, SH3BGRL, SH3BGRL3, SH3BP4, SH3PXD2A, SHB, SHMT2, SHTN1, SIAH2, SIDT2, SIKE1, SIN3A, SIPA1L2, SIRAL2, SIRT5, SIX4, SIX5, SKIC2, SLAIN2, SLC11A2, SLC12A4, SLC12A6, SLC15A4, SLC16A2, SLC16A6, SLC17A5, SLC17A9, SLC1A3, SLC1A4, SLC1A5, SLC22A15, SLC22A31, SLC22A4, SLC23A2, SLC25A16, SLC25A29, SLC25A46, SLC27A3, SLC2A1, SLC2A10, SLC2A11, SLC30A4, SLC30A5, SLC30A6, SLC30A7, SLC30A9, SLC31A1, SLC33A1, SLC35A2, SLC35A3, SLC35A4, SLC35C1, SLC35E1, SLC35F6, SLC36A4, SLC37A3, SLC38A1, SLC38A10, SLC38A12, SLC38A2, SLC39A7, SLC39A8, SLC39A9, SLC3A2, SLC41A2, SLC46A3, SLC50A1, SLC52A2, SLC5A3, SLC60A2, SLC67A1, SLC6A15, SLC6A9, SLC75A1, SLC7A1, SLC7A11, SLC7A5, SLC7A8, SLC9A1, SLC9A7, SLFN11, SLFN12, SLFN5, SLIT3, SLMAP, SLPI, SMAD4, SMAP1, SMCHD1, SMCO4, SMCR8, SMG1, SMG5, SMG7, SMG8, SMIM14, SMPD4, SMURF1, SMYD3, SMYD4, SMYD5, SNAPC2, SNCA, SND1, SNED1, SNX18, SNX19, SNX33, SOAT1, SOCS1, SOCS3, SOD1, SOD3, SORBS2, SOS2, SOWAHC, SP1, SP9, SPAG4, SPAG9, SPAST, SPATA18, SPDL1, SPEF2, SPEN, SPG11, SPICE1, SPIRE1, SPON1, SPON2, SPOPL, SPPL2B, SPRY1, SPRYD3, SPSB2, SPSB3, SPTY2D1, SRA1, SREBF2, SRF, SRGAP2B, SRGAP2C, SRGN, SRP54, SRP68, SRP72, SRPRA, SRPRB, SRPX, SRPX2, SRSF7, SRXN1, SS18L1, SSH1, SSR1, SSX2IP, ST3GAL1, STAM2, STARD10, STARD3, STAT2, STAT5A, STAT5B, STC2, STEAP1, STEAP1B, STEAP4, STIM1, STING1, STK10, STK24, STK40, STMN1, STMN2, STT3A, STT3B, STX3, STX5, STXBP2, STXBP5, STXBP6, SUCO, SUGCT, SULF1, SUN1, SUN2, SUPT5H, SUPV3L1, SURF4, SVEP1, SVIP, SYCE1L, SYMPK, SYNGAP1, SYNGR2, SYT14, SYT8, SYTL2, SYVN1, TAB2, TAB3, TACC1, TACC2, TACSTD2, TADA2B, TAF1, TAF13, TAF1D, TAGLN, TANC2, TAOK1, TARS1, TARS2, TASOR2, TBC1D10A, TBC1D10B, TBC1D15, TBC1D16, TBC1D17, TBC1D2, TBC1D20, TBC1D22A, TBC1D23, TBC1D24, TBC1D25, TBC1D7, TBC1D8B, TBC1D9, TBCD, TBL2, TBL3, TBX15, TCAIM, TCEA1, TCEA3, TCF20, TCF21, TCF4, TDP2, TENM3, TES, TESK1, TEX261, TEX29, TGDS, TGFBI, TGFBR1, TGFBR3, TGFBR3L, THAP5, THAP7, THBS1, THEM6, THNSL2, THY1, TIGD2, TIGD5, TIMM44, TIMP3, TIMP4, TJP1, TLCD1, TLE1, TLK1, TLN2, TM9SF2, TM9SF3, TMCC1, TMED2, TMED7, TMEM119, TMEM120B, TMEM132B, TMEM140, TMEM14A, TMEM154, TMEM158, TMEM167B, TMEM176A, TMEM176B, TMEM181, TMEM184B, TMEM192, TMEM200B, TMEM204, TMEM208, TMEM209, TMEM214, TMEM238, TMEM245, TMEM255B, TMEM263, TMEM265, TMEM33, TMEM35B, TMEM38B, TMEM39A, TMEM52, TMEM63B, TMEM97, TMEM98, TMF1, TMSB4X, TMT1A, TMTC1, TMUB1, TNFAIP2, TNFRSF11B, TNFRSF14, TNFRSF1A, TNFRSF6B, TNFSF10, TNKS, TNKS2, TNPO1, TNPO2, TNPO3, TNRC18, TNRC6C, TOM1, TOM1L1, TOM1L2, TOP3A, TP53BP1, TP53INP1, TP53INP2, TPD52L1, TPM2, TPRG1L, TPRN, TRABD, TRAK1, TRANK1, TRAP1, TRAPPC11, TRAPPC8, TRAPPC9, TRIB3, TRIM11, TRIM23, TRIM24, TRIM27, TRIM35, TRIM37, TRIM4, TRIM56, TRIM65, TRIM7, TRIO, TRIP11, TRMT1L, TRMT2A, TRMT6, TRMT61A, TRNP1, TRPA1, TRPC1, TRPC4AP, TRPT1, TRRAP, TSC22D2, TSKU, TSN, TSPAN13, TSR1, TSSC4, TTBK2, TTC17, TTC28, TTC3, TTC39B, TTC7A, TTLL12, TTLL7, TUBA1A, TUBA4A, TUBB2A, TUBB3, TUBB4B, TUBE1, TUBGCP3, TUBGCP5, TVP23C, TXLNA, TXNDC11, TXNDC5, TXNRD1, TYK2, TYMS, U2AF1L4, UAP1L1, UBA5, UBA6, UBALD1, UBE2J1, UBE2O, UBE2Z, UBE4A, UBE4B, UBIAD1, UBN2, UBQLN1, UBQLN4, UBR3, UBR4, UBXN2B, UBXN6, UBXN7, UFL1, UFM1, UGGT1, UGGT2, UHRF2, ULK1, ULK2, ULK4, UNC5B, URB1, USO1, USP1, USP11, USP22, USP24, USP25, USP31, USP36, USP37, USP38, USP40, USP47, USP7, USP9X, UTP25, UTRN, UVSSA, VAC14, VARS1, VARS2, VAT1, VCAN, VCPIP1, VGLL3, VIPAS39, VIRMA, VIT, VLDLR, VMAC, VPS11, VPS13A, VPS13D, VPS18, VPS39, VPS53, VPS54, VPS9D1, VWA1, VWA8, WAPL, WARS1, WBP1L, WDFY1, WDFY3, WDPCP, WDR13, WDR24, WDR25, WDR26, WDR48, WDR55, WDR5B, WDR6, WDR7, WDR81, WDSUB1, WDTC1, WFS1, WHAMM, WHR1, WIPF2, WNK1, WRN, WRNIP1, WWC3, XAB2, XIAP, XPNPEP3, XPO4, XPO5, XPO7, XPOT, XPR1, XRRA1, YARS1, YES1, YIF1A, YIPF2, YIPF4, YIPF5, YIPF6, YKT6, YME1L1, YPEL2, YTHDF1, YTHDF3, ZBTB10, ZBTB20, ZBTB21, ZBTB33, ZBTB4, ZBTB41, ZBTB43, ZBTB7B, ZBTB8A, ZC3H12C, ZC3H4, ZCCHC14, ZCCHC7, ZDBF2, ZDHHC18, ZER1, ZFAND2B, ZFAND3, ZFAND5, ZFHX3, ZFP36, ZFP62, ZFPL1, ZFYVE1, ZHX2, ZKSCAN1, ZKSCAN8, ZMYM6, ZNF12, ZNF140, ZNF181, ZNF205, ZNF25, ZNF263, ZNF264, ZNF274, ZNF275, ZNF276, ZNF281, ZNF282, ZNF3, ZNF316, ZNF318, ZNF337, ZNF33A, ZNF33B, ZNF397, ZNF398, ZNF446, ZNF451, ZNF460, ZNF496, ZNF514, ZNF518B, ZNF524, ZNF526, ZNF561, ZNF579, ZNF581, ZNF587, ZNF598, ZNF621, ZNF622, ZNF623, ZNF629, ZNF639, ZNF664, ZNF667, ZNF672, ZNF692, ZNF761, ZNF766, ZNF768, ZNF770, ZNF785, ZNF787, ZNF791, ZNF805, ZNF84, ZNHIT2, ZNRD2, ZPR1, ZRANB1, ZRSR2, ZSWIM8, ZW10, ZXDC, ZYG11B, ZZEF1

Column: ADVS-12-2415717-s005.xlsx-EC_DEG_d1-Unnamed_0
Genes (212): ABCA1, ACKR3, AFTPH, AHI1, ALDH18A1, ALG2, ANKRD17, AP3D1, APEX2, ARF4, ARFGAP3, ARL2BP, ARL5B, ATP6AP1, ATP6V1B2, BACE2, BAG3, BAP1, BCL6, BGN, BIRC3, BLZF1, BPNT2, BRD2, C11orf24, C11orf96, C2CD4B, CALU, CCNL1, CDK2AP2, CDK5RAP3, CEPT1, CFH, CITED2, CMPK1, CNKSR3, COG3, COL4A1, COPA, COPE, CRLS1, CXCL2, CYSTM1, DAPK3, DCAF13, DDI2, DDIT3, DDX17, DEDD2, DERL1, DIS3, DNAJB9, DYRK3, E4F1, EHD1, ERLEC1, FAM114A1, FKBP10, FKBP14, FTL, G0S2, GAK, GDF15, GFPT1, GLT8D1, GOLGA2, GOLGA3, GOLGA4, GOLGB1, GOLT1B, GORASP2, GOSR1, GPR180, HERPUD1, HES1, HLA-DPB1, HLA-E, HM13, HSPA1A, HSPA5, HSPG2, ICAM1, IER3, IFI27, IFI6, IFRD1, IFT20, INSIG1, ISG15, JUNB, KCNK6, KDELR2, KDELR3, KLF4, KLHL8, LEPR, MAGED1, MAGED2, MAGEH1, MANF, MAPKAPK2, MBNL2, MCEE, MFSD2A, MINDY2, MMP10, MSX1, MT-CYB, MT-ND4, MT1X, MXD1, MYADM, NAGK, NAMPT, NANS, NECAP1, NEU1, NFIL3, NFKB1, NKTR, NUFIP2, OSBP, P3H4, P4HB, PANK3, PAPSS2, PDXDC1, PER1, PHLDA2, PIM3, PJA2, PNPLA8, POFUT2, POR, PPP1R15A, PRRC1, PTGS2, RASD1, RBBP6, RCN3, REL, RHOB, RND3, RNF113A, RNF145, RTCB, S100A10, SBNO1, SEC13, SEC16A, SEC23A, SEC23IP, SEC24A, SEC24D, SEC31A, SELE, SERP1, SERPINH1, SIAH2, SLC17A5, SLC2A3, SLC30A5, SLC35E1, SLC38A10, SLC39A7, SLC3A2, SLC7A2, SMC5, SMCO4, SMIM14, SNAPC2, SPAG9, SPSB3, SPTLC1, SPTY2D1, SRA1, SRP54, SRPRB, SRSF4, SUCO, SURF4, TAF13, TBC1D23, TBC1D8B, TCF4, TERF2IP, TMED7, TMEM208, TMEM243, TMF1, TNFAIP2, TNFAIP3, TNFSF15, TPP1, TRA2B, TRIM56, TTC3, TUBB2A, TXNDC11, ULBP2, UNC50, USP36, VAMP2, VMP1, VWF, XBP1, YIF1A, YIPF2, YIPF5, YME1L1, ZFP36, ZFPL1

Column: ADVS-12-2415717-s005.xlsx-EC_DEG_d6-Unnamed_0
Genes (278): A2M, ABCA6, ABLIM1, ACKR4, ADAM15, ADCY4, ADD3, AFAP1L1, ALYREF, ANGPTL2, AP1S2, APOD, AQP1, ARL2, ARL6IP1, ARPC4, ARRB1, ASPH, BGN, BMERB1, BMX, BPTF, C17orf58, C1orf54, C20orf204, CAPNS1, CARHSP1, CAV1, CAVIN2, CAVIN3, CCDC12, CCDC34, CCDC88C, CCL14, CCN2, CD200, CD34, CDC42EP5, CENPW, CFH, CFI, CGGBP1, CLDN5, CLEC14A, CLPTM1L, CLU, CMTM3, CNN3, COA3, COL4A5, COMMD1, COPS6, CPNE2, CRIP2, CRYBG1, CSGALNACT1, CTBP2, CYTL1, CYYR1, DAPK1, DCN, DCTPP1, DECR1, DERA, DHX9, DIPK2A, DIPK2B, DUT, DYNLL1, DYNLT2B, EBPL, ECSCR, EFCAB14, EFEMP1, EFNB1, EGFL7, ELK3, EPHA4, ESAM, ETS2, FABP4, FADS3, FAM124B, FAM167B, FAM43A, FAM89A, FBLN1, FBN1, FLI1, FLRT2, FN1, FNBP1L, FRG1, FRY, FUNDC2, GALNT1, GCHFR, GFOD2, GGT5, GIMAP1, GIMAP4, GIMAP6, GIMAP7, GNG11, GPR146, GPS2, GRK5, GTF2I, H2AX, HAPLN3, HDGF, HEXIM1, HMGN3, HNRNPA0, HNRNPM, HOMER3, HSPA5, HYAL2, IFITM2, IFITM3, IGFBP4, IL3RA, INHBB, INKA1, ITGA6, ITPA, ITPKB, JAM3, KANK3, KCTD12, KDR, KLHDC8B, KPNA2, LAP3, LARP7, LBR, LDB2, LEPR, LHFPL6, LHX6, LIMCH1, LIMD2, LIMS1, LMO2, LPCAT2, LTBP2, LXN, LY6E, LYL1, LYVE1, MAFB, MAGI1, MAN1C1, MANSC1, MARCKSL1, MAST4, MECOM, MEF2C, MGAT5, MMAB, MMRN1, MMRN2, MPZL2, MRPL1, MT-ATP6, MT-ATP8, MT-CO1, MT-CO2, MT-CO3, MT-CYB, MT-ND1, MT-ND3, MT-ND4, MT-ND4L, MT-ND5, MT-ND6, MT2A, MTUS1, MYH10, N4BP3, NAA20, NASP, NFIB, NMI, NNMT, NOP56, NOTCH1, NQO1, NRARP, NTHL1, NUAK1, ODF2L, PAFAH1B3, PALD1, PBDC1, PCDH12, PDGFD, PECAM1, PEF1, PGD, PHF14, PIR, PLEKHG1, PNKD, POLR2A, POSTN, PPP1R16B, PRCP, PREX2, PRSS2, PRXL2A, PSIP1, PSMD10, PSMG2, PTMS, PTPRM, PYCARD, RALGAPA2, RAMP2, RCC2, RFK, RGCC, RGS3, RHOC, RNASE1, S100A10, SDF2, SELENOH, SELENON, SERPINE1, SESN3, SLC35B1, SLCO2A1, SNRK, SOD2, SOX18, SPRY1, ST3GAL5, STMN1, SVIP, SYNCRIP, TACC1, TAF11, TCEAL1, TCF15, TCN2, TFPI, THRAP3, TIE1, TIPE1, TM2D2, TM4SF18, TMEM203, TMEM44, TMEM88, TMSB4X, TNFSF10, TNS2, TP53I11, TPST2, TRAF3IP2, TRIAP1, TSPAN18, TSPAN4, TSPAN5, TSPAN6, TSPAN9, TUBB4B, TULP4, TXN2, TXNDC12, UBE2E3, UBE2Q1, UBTF, VWF, WFS1, YTHDF2, ZNF326

Column: ADVS-12-2415717-s005.xlsx-mono_DEG_d1b-Unnamed_0
Genes (387): ACBD3, ACSL5, ACTB, ACTG1, ADIRF, ADSS2, AP2S1, APRT, AQP9, ARF4, ARL1, ATF4, ATP13A3, ATP5F1A, ATP5F1D, ATP5F1E, ATP5MG, B4GALT5, BASP1, BCL2A1, BEX3, C12orf75, C19orf33, C1orf56, C5AR1, CALD1, CALM2, CALR, CALU, CANX, CAST, CAV1, CBX3, CCL2, CCL20, CCR7, CD55, CD59, CD83, CDK2AP2, COMMD6, COPA, COPB1, CORO1C, COTL1, COX20, COX6C, COX8A, COXFA4L3, CPM, CREG1, CRELD2, CSF3, CST3, CSTB, CTSC, CTSH, CXCL2, CXCL3, CXCL5, CXCL6, CXCL8, CYBA, CYCS, CYP51A1, DAB2, DAD1, DARS1, DBI, DCN, DDIT3, DDX60L, DENR, DNAJB11, DNAJB9, DNAJC1, DNAJC3, DOCK4, DST, DYNLRB1, EEF1G, EFHD2, EGR1, EIF1, EIF1B, ELK3, ENO1, EREG, ERLEC1, FABP5, FCGR2A, FKBP3, FN1, FTH1, FYB1, G0S2, GAPDH, GFPT1, GJB2, GK, GLO1, GLUL, GNG11, GOLGA2, GOLGA3, GOLGA4, GOLT1B, GSTP1, GTF2H5, H3-3B, HERPUD1, HINT1, HLA-DQA1, HLA-DRA, HLA-F, HM13, HMGA1, HMGB1, HNRNPAB, HNRNPH1, HNRNPM, HSP90AB1, HSP90B1, HSPA13, HSPA5, HSPA8, HSPB1, HSPE1, HYOU1, IBTK, IDO1, IER3, IFI16, IFI27, IFI6, IFITM2, IFITM3, IL1B, IL1RN, IL23A, IL2RA, IL6, ISG15, ITGB1, ITGB8, JPT1, KDELR2, KRT13, KRT14, LAPTM4A, LDHA, LDHB, LGALS1, LHFPL2, LIMA1, LITAF, LMAN1, LPCAT1, LPL, LRRC75A, LY6E, MAFB, MANF, MET, MICOS10, MIF, MMP1, MORF4L2, MRPL57, MRPS21, MT-ND2, MT-ND4L, MT-ND5, MT-ND6, MT1G, MT1X, MT2A, MYDGF, MYO1F, NAMPT, NANS, NASP, NDRG1, NDUFA11, NDUFB1, NDUFB2, NDUFS6, NICOL1, NIFK, NKG7, NME2, NNMT, NSA2, NUCB2, NUDC, NUS1, OSTC, P4HB, PA2G4, PALLD, PDIA3, PDIA4, PDIA6, PEBP1, PFN1, PGM3, PJA2, PKM, PLAUR, PLEKHO1, PLPP5, PMM2, PNRC1, POLR2L, POU2F2, PPA1, PPIA, PPIB, PRDX2, PRKDC, PRNP, PRRC1, PSTPIP2, PTGS2, PTMS, PTTG1, RAB1A, RABAC1, RACK1, RAN, RNF145, ROMO1, RPL10A, RPL11, RPL12, RPL13A, RPL14, RPL15, RPL17, RPL18A, RPL19, RPL22, RPL22L1, RPL24, RPL26, RPL27, RPL28, RPL29, RPL3, RPL32, RPL34, RPL35, RPL35A, RPL36, RPL36A, RPL37, RPL37A, RPL6, RPL7, RPLP2, RPS12, RPS14, RPS15, RPS15A, RPS17, RPS18, RPS19, RPS2, RPS21, RPS23, RPS24, RPS26, RPS27L, RPS28, RPS29, RPS3, RPS4X, RPS5, RPS6, RPS7, RPS8, RPSA, RSRC1, RTF1, S100A10, S100A11, S100A13, S100A2, S100A4, S100A6, S100A8, S100A9, SAA1, SAMSN1, SAT1, SDF2L1, SEC11C, SEC13, SEC22B, SEC23B, SEC24D, SEC31A, SEC61A1, SEC61B, SEC61G, SEL1L, SELENOK, SELENOM, SELENOS, SERBP1, SERP1, SERPINA1, SERPINE2, SET, SGPP2, SLAMF1, SLC16A7, SLC1A2, SLC35B1, SLC39A7, SLC39A8, SLC7A11, SLIRP, SNRPD1, SNRPE, SNRPF, SNX9, SOD1, SP100, SPATS2L, SPCS2, SPCS3, SPINK1, SPTY2D1, SQLE, SRGN, SRP14, SRP54, SRP72, SRPRA, SSR1, SSR2, SSR3, SSR4, STMN1, SUCO, SUMO3, SURF4, TAF13, TCEAL4, TFG, TFPI2, THBS1, TIMP1, TIMP2, TMED10, TMED2, TMED5, TMED9, TMEM120A, TMEM158, TMEM208, TMF1, TMSB10, TMSB4X, TNFAIP3, TNFAIP6, TPI1, TPM1, TPM2, TRAM1, TRAPPC2L, TSC22D1, TSPO, TTC3, TUBA1A, U2SURP, UFM1, UQCRH, VEGFA, WARS1, XBP1, XRCC5, ZFAND2A, ZFP36, ZFP36L1, ZFP36L2

Column: ADVS-12-2415717-s005.xlsx-mono_DEG_d6b-Unnamed_0
Genes (349): ACTB, ACTG1, ADORA3, AHI1, AIF1, AKR1B1, ANXA2, AP1B1, AP1S2, AP2A2, AP2S1, APOC1, APOD, APOE, ARF4, ARHGAP18, ARHGAP26, ARHGDIB, ARL1, ARPC1B, ATF4, ATP5F1E, ATP6V0E1, BCL2A1, BLVRB, BTG1, C17orf107, C1QA, C1QB, C1QC, C2, C3AR1, CA12, CALM3, CAMLG, CAP1, CAPG, CAPZA2, CCDC59, CCL13, CCL2, CCL4, CCL8, CCNI, CCR7, CD163, CD302, CD4, CD55, CD59, CD68, CD74, CD81, CD84, CD93, CD99, CEBPB, CFB, CFL1, CHI3L1, CHRNE, CLEC10A, CLGN, CLTA, CMKLR1, COG6, COLEC12, CORO1A, COX6C, COXFA4L3, CPD, CST3, CSTB, CTSB, CTSC, CTSH, CTSK, CTSZ, CXCR4, CXXC5, CYP27A1, DAB2, DBI, DCN, DHRS3, DNAJC1, DUSP6, EBI3, EEF1A1, EEF1B2, EEF1D, EEF1G, EEF2, EIF1, EIF2S3, EPRS1, EREG, ETV5, F13A1, FAU, FBLN1, FCER1G, FCGR2A, FCGR2B, FCGR3A, FCGRT, FGR, FN1, FOLR2, FPR3, FTL, FUCA1, FXYD3, G0S2, GBP5, GDF15, GIMAP5, GIMAP7, GLUL, GNAS, GPR34, GPX4, GTF3C6, H1-0, H1-10, HLA-A, HLA-DMA, HLA-DMB, HLA-DPA1, HLA-DPB1, HLA-DQA1, HLA-DQB1, HLA-DRA, HLA-DRB1, HLA-DRB5, HS3ST2, HTRA2, IDH1, IFITM2, IFITM3, IL18R1, IL1R2, IL23A, IL32, IL7R, INO80B, IQGAP2, ITGAL, ITGB8, JAKMIP2, JUND, KCTD12, KDELR2, KDELR3, KRT81, LAIR1, LAMP1, LAT, LCN2, LGALS1, LGALS9, LGMN, LILRB5, LIPA, LPL, LTA4H, MAF, MARCKS, MCRIP2, MET, METTL9, MFSD1, MGAT4A, MGST1, MME, MNDA, MPEG1, MRC1, MS4A4A, MS4A6A, MT-ATP6, MT-CO1, MT-CO2, MT-CO3, MT-CYB, MT-ND1, MT-ND2, MT-ND3, MT-ND4, MT-ND4L, MT-ND5, MYL12A, MYL6, MYO5A, NACA, NAIP, NAP1L1, NIBAN1, NOP53, NPC2, NPL, NPM1, NUDT16, OAZ1, OLFML2B, OLR1, ORM1, OSM, PAM16, PDK4, PDPN, PFN1, PHGDH, PLA2G7, PLAUR, PLCXD1, PLTP, PLXNC1, PMP22, POLE3, POLR2L, POLR3D, PPIA, PRDX1, PTGES, RAB13, RAB3IL1, RAB5C, RACK1, RASSF4, RBMS1, RGL1, RIPK2, RNASE1, RNASE6, RNF149, RPL10, RPL13, RPL13A, RPL14, RPL15, RPL17, RPL18, RPL18A, RPL21, RPL22, RPL23, RPL23A, RPL24, RPL26, RPL27A, RPL28, RPL29, RPL3, RPL30, RPL31, RPL32, RPL34, RPL35, RPL36, RPL36A, RPL37, RPL37A, RPL38, RPL39, RPL4, RPL41, RPL5, RPL7A, RPL8, RPL9, RPLP0, RPLP2, RPS11, RPS13, RPS14, RPS15, RPS16, RPS17, RPS18, RPS19, RPS2, RPS20, RPS21, RPS23, RPS25, RPS27, RPS27A, RPS28, RPS29, RPS3, RPS3A, RPS5, RPS6, RPS8, S100A10, S100A4, S100A8, S100A9, S100P, SAA1, SAP30, SDC2, SELENOM, SELENOP, SEMA4A, SERPINB2, SGTB, SIGLEC1, SIGLEC10, SLC11A1, SLC25A37, SLC39A8, SLCO2B1, SNX6, SRP54, SRPRA, SRRM2, STAB1, TCF4, TGM2, TIMP1, TIMP3, TKT, TMEM208, TMEM236, TMEM263, TMEM37, TMIGD3, TMSB4X, TNFAIP6, TNFSF12, TNFSF13, TOMM20, TPM3, TPT1, TRMT6, TSPAN4, TTC3, TUBA1B, UBA52, UGP2, ULK1, VAMP8, VEGFA, VSIG4, YIF1A, YPEL3, ZNF581

Column: ADVS-12-2415717-s001.xlsx-Mo1-Unnamed_1; ADVS-12-2415717-s001.xlsx-Mo2-Unnamed_1; ADVS-12-2415717-s001.xlsx-Mo3-Unnamed_1; ADVS-12-2415717-s001.xlsx-Mo4-Unnamed_1; ADVS-12-2415717-s001.xlsx-Mo5-Unnamed_1; and 3 more
Genes (28): BID, CD74, CD83, CSF2RA, CXCR4, CYTIP, GNA15, GPR183, HLA-DMA, HLA-DPA1, HLA-DPB1, HLA-DQA1, HLA-DQB1, HLA-DRA, HLA-DRB1, HLA-DRB5, IL4I1, LSP1, NAP1L1, PLEK, RGS1, RPL27A, RPS11, RPS29, SAT1, SEC61B, SRGN, SYNGR2
